Paper: PMC8433134 (part 2 of 7)
Gene lists read by software from the paper's tables and supplementary files (Rummagene). Names were converted to human gene symbols, whatever the organism studied; row order is not kept.

Column: 41598_2021_97319_MOESM16_ESM.xlsx-turquoise_Rb_module-Supplementary_File_S16_Complete_results_of_the_constructed_integrated_regulatory_network; 41598_2021_97319_MOESM6_ESM.xlsx-non-preserved_Rb-modules-Unnamed_65
Caption: The summary of the integrated regulatory networks is presented in Table 3 (Supplementary File **S16**)  Supplementary File S16
Genes (1763): SLC16A6, ADAP1, SELPLG, CEBPB, PLBD2, MLXIPL, KCNT1, RNF13, THOC6, RPS6KA3, LGALS9, RALGAPA2, BCAP31, GTPBP2, PTPRJ, ST3GAL1, NOCT, GPATCH3, GDA, KIAA0513, CHP2, PKIB, APRT, RAB5IF, CACHD1, PITPNA, GUSB, NLRX1, CD84, TFRC, HTR7, PLA2R1, SPPL2A, RAB31, TGFB3, WWP1, CLIP3, CTIF, NAGLU, IRF8, LCP2, FOSL1, SERINC5, SHMT2, TOLLIP, RIPK3, OAZ1, AGMAT, PLGRKT, PSMD12, SLC6A6, ITGA1, ENO1, GPBAR1, TBXAS1, TMEM63A, MRS2, VCAM1, SGK1, IL1R1, MOCS1, RIN3, STAR, NDRG1, NEDD4, EHD4, WDR7, DNAJC1, RUNX1, FCGR3A, DRAM1, FGD3, CXCL16, CAMK1G, SMIM14, FADS6, RPS6KC1, PID1, SLC38A7, CHPT1, SLC10A3, GPR87, THY1, TRIM25, DKK3, F13A1, OSBPL3, ADAMTS7, TANGO2, EPN1, IL15RA, TMEM63B, SLC25A30, GGA2, IRAG2, LGMN, HCLS1, SLC35B1, SLC7A7, SDHB, SMIM29, NCSTN, SNX33, LRRC8E, ADARB2, C1QB, PHTF1, SQSTM1, ADAMTSL4, MTCH2, FCGRT, LOXL2, VPS37B, CLEC4A, AKIRIN2, AKT1, SEPTIN11, EAF1, ADCY7, SEC14L1, PLEKHB2, FBXW2, IRF9, ADAMTS14, RETREG1, PRSS23, CKAP4, FGFBP1, CYP26B1, TFIP11, LRP10, CDKN1A, ECE1, AAGAB, IL18R1, CRELD2, PCDHAC2, CD164, FAM180A, YIF1A, CAMK2D, ULK1, YIF1B, TSPAN17, IGF2R, ABCF2, GALNS, ECM1, SFMBT2, RAI14, MAP4K4, PITPNC1, TMCC1, BIN1, MYO5A, UBTD1, IDS, KCTD10, GLCE, SNX24, RBMS2, PSMD8, DPP9, CXCR4, IFI30, XIRP1, MPC1, ALG3, B4GALT7, EFCAB14, EDEM2, DPAGT1, FAM174B, VWCE, RAB3IL1, STAT3, PTPN9, MDFIC, SGSH, RPN1, STT3B, ZCCHC14, DAGLB, ANKRD1, SPAG9, QSOX2, UNC93B1, WDR81, PLA2G15, KLHL5, RNF128, CYB561A3, TMEM61, HCK, NSF, ME2, ACADVL, ARHGAP25, SH3BP2, ERP44, SIGLEC1, IL7, IL27, RBM19, MAPK6, SMAD2, SH3BGRL3, TOR1AIP2, MICAL1, ATP6V1H, COP1, RABAC1, NRROS, ST3GAL3, GLRX2, PLEKHM2, SCPEP1, SLC26A2, RAB15, FAM91A1, CREB3L2, CYGB, SARS1, CLEC12A, TSPO, INSIG2, PRKCQ, OSMR, RGCC, FAM174C, TPP1, HAVCR2, CASP8, PSAP, PXN, FURIN, TAF3, ARSI, IL10RB, CHRD, SAP30, PEAK3, PYROXD2, ALOX5AP, PARVG, RIN2, TEX2, MFHAS1, SELENON, ABCA3, GNAI2, IL3RA, B4GALT1, SLC35D2, TEX12, MMD, TBC1D2B, SEL1L, S100A11, RENBP, GMFG, FNDC3B, RAB5C, BACH1, AIDA, LAMC1, ARHGAP28, TMEM65, ABHD5, IL4R, OTOS, TP53INP2, SPTY2D1, NAGPA, RFK, SRXN1, LST1, AGPAT5, APH1A, TMEM167A, MMP14, PIGX, WDR26, CCN2, HYOU1, CRELD1, GRK5, TTC7A, C1QC, GNG5, APBB1IP, BCL3, SHTN1, TNK2, TNFAIP2, GNA15, PPT1, IGFBP4, CCPG1, GREM1, SIDT2, CSRNP1, TPD52, CARD6, ETV6, MARK4, ARPC2, PLEKHM1, PLCB2, HHEX, SERF1A, HRH3, PTGES, SLC2A9, MFSD1, TNFRSF21, SPCS3, MARCKS, ITPKC, ARPC4, RAB42, RPS6KA1, PDE12, NRN1, SDSL, STING1, C2CD2L, NAAA, ANKH, CLDND1, POLD4, ZMAT4, BIN2, HMOX1, KIFC3, PDGFB, RTCA, RGS16, ERO1B, ABCA6, RHOA, GNAS, SPRY4, PLOD3, FLII, SUSD6, MYO1E, DEGS1, POLR1D, ARF3, P2RY6, INPP5D, STAC, LIPA, PPP1R18, CYBB, LXN, PCOLCE, SDCBP, GBA1, FCER1G, MSN, MCFD2, EPAS1, ARHGAP22, GMIP, ARSA, GNPDA1, OAT, TLR8, BRINP1, PTPN6, DDX41, EMP1, ELFN1, CD47, BASP1, CLTC, PLXNA2, BCL2L11, C3AR1, TMEM120A, LAPTM5, SATB2, FN1, PPP3CA, EFEMP2, MGAT2, GPX3, DNASE1L3, SMAD7, STX6, PPARD, SLC37A3, RILP, SLCO4C1, PSMD2, TNFRSF1A, SLC25A24, TASL, CNKSR3, PGLYRP2, ANGPT1, GLUL, CNTFR, PRKAR1A, ITGAV, KYNU, C1RL, PGM3, IL10RA, ASAP1, ARL8B, MAD1L1, TCIM, CCKAR, BMP7, TMEM156, SLC3A2, POLB, SNX29, MAF, TNFSF15, LMBRD1, SGPP1, SLC29A3, HBEGF, KLF10, MVP, CNNM2, RAB11A, CD40, NCF2, ATP6V1D, KPNA3, SAR1A, CSNK1G2, CSTB, ADAMTS3, ABCD1, TBX15, CYBC1, CARD14, P4HB, SNX2, SORT1, SH3KBP1, STAM, ERICH1, TLR2, BIN3, C4A, KLRG1, BARX1, EPS15, RNFT1, RNF122, PFKL, ADSS2, PAMR1, SMPD1, MOSMO, TRIM16, DENND4A, HEXB, CDON, ZNF217, SRP14, SEMA4A, PON2, RBMS1, ACP5, DTX4, MAN1C1, MFSD12, YIPF4, TNFRSF12A, DOCK2, RNPEPL1, SEC23IP, SIK3, PTBP3, SERP1, CLEC10A, SOWAHD, BIRC3, ARL11, OSTF1, WDR86, TARS1, ATP6V1E1, SLA, TLCD3A, SYT11, MDFIC2, CCDC50, DSEL, MAFB, HERPUD1, APOE, GNS, SLC15A4, CD83, WIPF1, ABCA10, AQR, NCF4, GPRC5C, PDGFRB, IL21R, TMEM86A, RIPK2, GPSM3, CORO1B, IKBIP, SLC35F5, ETF1, MCOLN1, TMX4, KIF26B, LYPD3, TIPE2, ZNRF2, ADPGK, AP2A2, CAMK1D, ZDHHC7, TIFAB, RALBP1, ITGB5, LIMA1, TIGAR, UGP2, CD86, RAB7A, SLC25A10, CHST12, PLEKHO1, FAS, HCN2, HAPLN3, KIAA1755, SPINK9, ANXA2, ADAM9, RIDA, NPC2, NPR3, TRMT6, CARD9, WNT10A, TMEM229B, FAM20A, JAM3, BCAR1, GRN, COL15A1, TMEM9B, REG4, PTDSS1, ZNRF1, RAP2B, DIO2, USF2, MGAT1, CHST11, NXPE4, CSK, ZMYND15, RNF145, FJX1, SYS1, ADA, IGFBP1, SCARF2, SCARA3, DOK3, RIPOR3, ABR, REEP5, ARID5B, CD300E, GALC, STC2, GCC1, PYCARD, PDIA5, FBXO8, KLHL6, SEMA7A, TKT, VASN, WFS1, MAFF, FMNL3, WDR45, FOXP1, THBS1, ORAI3, KCTD12, NCAM1, CD163, SNX6, FCGR2B, CNDP2, ATG3, GARIN1A, MMP3, CDV3, SLCO2A1, SLC30A7, MGAT4A, MRC1, VTI1A, LATS2, UGGT2, CDYL, SPCS2, RMC1, SLC38A2, P4HA2, AOX1, CASP3, NOX4, NUPR1, CTSS, USP9X, ATOX1, SNCAIP, KIF21B, NHLRC3, GPC1, RIPK1, TNFRSF6B, PEX19, TSPAN4, FAM110A, AQP9, OCSTAMP, CD68, SLC66A2, MIA3, PICALM, PPP1R15A, CBFB, TYROBP, CD14, SGK3, GAA, NKAIN1, C3, TMEM59, NFAM1, MAPRE1, WHAMM, CADM1, TSFM, ACSL6, TRIM36, CLN8, STX2, SECISBP2, ACTR1A, CDYL2, PEG3, NINJ1, GPR83, AMDHD2, ARRB2, SHC1, CD1E, MAP3K5, IFNGR2, NR1H3, WDR70, CD209, MS4A3, EVI2B, TBC1D15, S100A5, SCIN, RPA1, ZDHHC21, CDK6, TNFRSF1B, ADAP2, SLC11A1, ARNT, BANK1, ATP6V1B2, TMEM50A, SDC1, TMEM68, HSPA6, SLC26A11, ABHD15, MAN1B1, PAK2, MBP, ITGB1, DPH3, SLC16A3, MFGE8, SPRED2, B4GALT5, CISH, PLEKHA1, ATP6AP2, LEMD2, B3GNT7, NECTIN2, MAT2B, EIF4A1, GABARAPL2, CASP1, CTSC, QKI, RASD1, BTK, CCDC91, TSC22D2, CD276, OPA1, CD302, EVI2A, PDK4, PLD3, MAFG, CEBPD, PPIC, ITGB3, LAT2, FCGR1A, EPHA2, CEBPE, CLRN3, LRRC8A, SBF2, HSP90B1, ACBD3, GSK3B, PIEZO2, AGFG1, GRB2, TNFRSF11A, CDC50A, PGM1, LCP1, OTUD3, MAN2A2, ATP6V0B, RAB20, SELP, MEF2D, WIPI1, ARHGEF6, DUSP6, DNAJC6, FKBP2, RNF170, DNAJC25, TIMELESS, ABHD12, FOLR2, CALR, RELB, TFAP2C, BGN, RCN2, NPLOC4, PDIA3, ATP6AP1, PEA15, PCSK7, EGFLAM, GNAI1, CYP4V2, GLIPR1, VSIG4, ABI3, ITGB2, TRPM2, MAN1A1, TMSB10, COLGALT1, IL10, LIMK1, DNAJB11, BZW1, FNDC3A, ARAP1, MRAS, DCN, P2RY12, WWC3, RAB3GAP2, KRCC1, PARVB, SCUBE3, PILRA, STOM, FTH1, MPEG1, FOXO1, ARSG, LHFPL2, CD200R1L, GPD2, TMEM51, STK10, MTMR9, LOXL4, FAP, NUDT4, NLRP1, NEU1, PALMD, TRABD, SAMSN1, PCGF2, C1S, AOC1, UBE2J1, FIBP, RBM45, PODXL2, FRMD8, EXOC5, ATP6V1A, S100A13, TPBG, SPATA6, BNIP3, UBE2QL1, MOSPD1, DNM2, LY96, BMP2, GDPD5, FUT4, TNFSF11, CPOX, PTGER4, MERTK, SAMD4B, SLC40A1, ST6GALNAC4, PAM, ADGRE5, ECE2, LRRC25, CPSF3, BCL10, SERPINB8, DPYSL4, PXDC1, CD300H, DOCK7, FBN1, TMED9, HTRA1, SLAMF7, NME1, SYNE3, STEAP3, GRK3, DOK1, FBXL14, MMP13, SLC38A12, MBD2, SCMH1, NPL, FCN1, FAT1, EFHD2, EIF5, SLC1A3, TSLIG3A, PVR, PPFIA1, DPYSL2, SEC24D, CCR5, EGR1, BST1, RNASET2, PIK3R5, UBAP1, SEC22B, SDC4, P3H3, ITGAL, OSGIN2, MMP1, PTGS2, SAT1, PLTP, ADAM19, FGR, RRAGC, FBP2, AIF1, RAB32, SNAI1, RNF217, CPXM2, LCN2, IRF3, CTHRC1, PSMD11, PTTG1IP, C1QTNF5, CTNS, THRB, PMEL, SACK1A, DAB2, MAN2A1, LAYN, MAP2K1, SLC15A3, GPX1, RUNX3, CFD, PLAUR, CSF1R, C1QTNF1, IFNAR2, CD37, CS, SLC36A2, AP3S1, PAQR4, M6PR, CTSL, GNPTAB, BTBD19, GPR155, LRMDA, SLC25A3, DFFA, BDNF, ATP12A, NKG7, RASGRP4, UAP1L1, TNFSF13, LGALS3BP, SLC12A4, MMP25, GSTA1, RNF130, SHFL, ATF6, MS4A7, CMKLR1, ADAM17, SEC61A1, BBLN, CD46, STC1, GRM8, GJB2, IGFBP3, SRI, IRS2, STON1, ESRRA, MLKL, LPIN2, DPEP1, CCL8, TBL1X, TCEAL9, CHFR, ZFAND2A, FADD, MAP3K7, VSTM1, IMPA2, SMURF1, MR1, TAX1BP3, ARID5A, HM13, RRAD, PLAA, AXL, GPR65, CLEC7A, SRA1, DENND1A, PAPSS2, LGALS3, LAMP1, SOS1, SCARB1, GPC4, ASPA, DENND3, WDFY3, SEC24A, ERI1, ZBED8, MXRA8, ABCA1, UBE2K, NCKAP1L, RELL1, ASB9, PLAU, ITGA11, GRINA, MOSPD2, TGIF1, ARF6, RGL1, STX12, SLC39A13, OSCAR, XYLB, BATF3, GPLD1, RGS19, LAMP2, SAR1B, PARN, HSD11B1, KCNK17, PDPN, FAM89A, NIPA2, RASL11B, GPNMB, RGS1, SYDE1, LRPAP1, FBXO28, PLK3, GGCX, KLF9, CCR1, EVA1B, ZDHHC18, ADIPOR1, CTSB, SERINC3, RANBP10, SMAD3, ARG2, SURF4, STAM2, MAPKAPK3, MAN2B1, MANF, GNA14, ANXA1, PSEN1, TMEM165, CD300A, TREM2, FERMT3, PLIN2, PHKG2, THBS2, DOK2, ATP6V0A1, CCM2, MILR1, CPPED1, TFEC, ELF4, DPP7, ETV5, SEMA6B, STX4, XG, LAMTOR2, VGF, CALHM6, SLC48A1, WBP2, PTAFR, PTGES2, PRKCD, SLC26A6, SIRT2, PHLDA1, ITGA2, STK40, TMBIM1, LEPROTL1, SHISA5, PAOX, DOCK4, SH3PXD2B, MICALL2, LRRC32, F2RL3, PLSCR2, FDXR, SLC22A23, TMEM185B, CPAMD8, NADK, BATF2, XDH, SIRPB1, LITAF, P2RX4, RAD18, MYDGF, NEK6, TLR4, CXCL14, PTGS1, CCDC93, SELENOM, MANEA, TGFB1, WDFY4, ALG2, SFN, CLCN7, OSBPL8, ELK3, CYBRD1, TLN1, SMPDL3B, SPTAN1, NFKBIE, APLP2, IPCEF1, RAB21, PTPN1, CIB1, NTN4, SNN, ACTR1B, METRNL, MAPRE2, PXK, C1R, ATP6V0E1, SMAP2, EHD3, PTPRE, CD9, SLC14A1, SYK, RPS6KA2, BCL6, NEURL1, SEPTIN8, FOXQ1, INHBB, RNF181, C2, PHC2, ENDOD1, GCNT4, DAPK3, LYN, ACTG1, MIDN, MSR1, ARHGAP17, RPS4Y1, MMP7, RPS19BP1, AP2M1, GMCL1, SERPINC1, RASGRF1, CYSTM1, CCNJL, CYBA, FIBIN, SLC4A11, HMGXB3, GPR137B, HIF1A, VAT1, NUS1, ABO, NXT1, TLE4, ARSJ, ATP6V1C2, GNA12, MEGF9, LACTB, LRP12, UBE2B, FBLN5, WLS, HACD4, SLC39A7, CFLAR, TSHZ2, CLPB, PHAF1, AP1B1, AGO2, PDGFRA, TPP2, SNX10, ITGA10, CTSF, AK5, TLR7, ARAF, HPCAL1, TRIM8, IFNAR1, VAV1, CLEC5A, PFN1, FLVCR2, HDHD3, DUSP11, WASHC5, SKAP2, ACTR3, DCP2, SLC61A1, LYPD1, EBI3, RHOG, TNFSF18, GSDMD, LIMS1, RASAL2, PXDN, ETS2, CRACD, MMP2, MDGA1, UGGT1, SLC29A1, IER3IP1, RNF19A, BRI3, SMPD2, TIMD4, PIM1, ARRDC3, CNPPD1, PI4KA, SH2D1B, DEFB4A, DEPDC7, AGO4, RGS20, TXNL1, HK2, DLL1, FOS, ZEB1, RFESD, SDF2L1, NOS2, LY9, COL4A2, UCHL1, SIX3, SLC66A1, ZSWIM4, RALGDS, NTN1, ADAM10, PROS1, TSC22D4, USO1, SCYL1, PTP4A1, NOP10, CARS1, ACTR2, ENTPD4, HEYL, DDA1, EIF4E3, CRAT, PDE4A, WNT2, NUP50, LPXN, FLOT2, NLRC4, WNT6, PLK2, GDE1, GPR146, SHB, KCNN1, GLMP, FAM167A, ANO10, TYRO3, BRMS1, BDKRB2, ENC1, BLZF1, ETV4, TMEM259, DGAT1, C1QA, RGS10, TMBIM4, DTX2, DCBLD1, RCAN1, MGLL, LYPLA1, FAM114A1, WDR45B, RIOK3, PTK7, SLC38A4, ADAMTS5, FAM78A, GK, KLC1, SLC35F6, NECAP2, PLA2G4A, IRF5, EDNRB, ANGPTL2, SNX30, IFITM1, CORO7, CAPG, ETHE1, TRPV2, STK17A, ENG, SLC43A2, BAG4, GRB10, RARRES1, SULT1C4, TXNDC5, PAF1, B3GAT3, PHLDB3, HSPG2, TMEM176B, PLSCR4, AGPAT3, TTR, MTDH, ME1, GDF15, RCSD1, ABCA9, ATP6V0D2, SLC49A4, MARCHF3, FKBP1B, MPPE1, ITPRIP, COTL1, SPIDR, USP53, SMPDL3A, CTSH, RHOBTB2, SNX8, CPEB4, SNX1, IGFBPL1, HAUS7, DNAJC13, RCL1, JAML, PDE7A, NIBAN2, BACE2, SLCO2B1, BICC1, RAB13, PLXNC1, CDC42SE1, UBFD1, HIVEP3, PDIA4, RBP1, PGS1, TREML1, AOAH, FTL, BLVRA, LAMB1, LRRC55, FAM20C, TGFBR2, BMP2K, LPCAT2, ITGA8, PLEKHO2, DSE, FAM241A, GAS7, KSR1, GNG7, DERL1, OLFML1, TGFBI, BHLHE40, LPCAT1, VKORC1, ALOX12, BPNT2, NRP1, P3H1, FBLN7, CFP, MTHFD2, COL4A1, HSPA5, AFAP1, CTSA, HPS3, REEP4, XKRX, SPI1, LTBP2, ALOX5, LOXL3, CIAO2B, BMP1, F2RL2, DNASE2, ACTN4, GAL, PAQR5, ICAM1, MAP2K3, CYRIB, PDE8A, CRYL1, AP2S1, ABCA5, RPS6KA4, LDHA, HPSE, ARL1, PPP1R10, NFKBIB, SOD2, TSPAN14, SLC36A1, GGTA1, DUSP4, ZMIZ2, CD24, BNIP3L, ANTXR1, SOAT1, TICAM1, CR2, ELMO1, NRG1, EXT1, CTSZ, SUSD3, SLC66A3, ACO1, SLC45A4, PREX1, PMAIP1, PDE4C, BAK1, PSEN2, AVL9, ARPC5, COL8A2, CLDN4, ISM1, C1QTNF6, RNF41, RBM47, RND3, HTR2B, AIFM2, SIRPA, TAF10, TMEM256, MFSD11, STARD5, CERS2, GPX4, IKBKB, SLC39A1, LRRFIP2, TSPAN11, FBLN1, APOD, OSBPL5, NPC1, MAPKAPK2, CLPTM1, STK38, DERL2, PRKAR2B, IGF2BP3, MKLN1, IFNGR1, PRR5L, PIK3CD, ARFGAP1, TBC1D9, CDK5R1, ACOX1, STRN, CSGALNACT2, BAZ1A, MPHOSPH8, TMEM268, TINAGL1, ASGR2, GBE1, MIMS2, SLC17A9, CEP89, CTSK, SLC25A51, FABP5, SLC13A3, FES, GLDC, YAF2, SUSD1, ZSWIM6, RPN2, FKBP15, MAP2, MED25, ARHGAP4, NDUFAF7, PRELID1, LPCAT3, RAB38, MYO9B, SLIT3, LYPLA2, KCMF1, UNC5B, UBE2W, SNAP29, PRR16, F2R, SLC2A8, CHPF2, MAST3, MANBA, TAGLN2, UGCG, SPHK1, SLC23A2, CYB5R1, FARP1, POFUT2, C5AR1, DNAJB9, SLC37A2, CD36, TTL, STX7, CEMIP2, PIH1D1, ZFP36L2, CPM, TMEM108, CHSY1, AGTRAP, MFAP2, VWC2, KIAA0930, UBASH3B, SPSB1, HSPA12A, TMCO1, VMP1, THEMIS2, OSBPL2, SLAMF8, ASAH1, TMEM184C, TLR6, PPP1R9B, CHIC2, TGFB2, CIAO2A, PUDP, TMED1, PDIA6, DDX19B, FHL2, PIK3CA, ATF4, CYRIA, BAX, GNA13, FCGR2A, SFT2D1, ANGPTL6, NMD3, ARHGAP30, PLXDC2, FXYD5, TMTC4, DPYD, PCSK5, TNFSF8, SRGAP1, TFAP2A, FOSL2, PRDM1, LYSET, AEBP1, TIMM17A, YBX1, PAPSS1, DNASE1L1, CLN5, ELOVL1, ENY2, TMEM208, GPR183, TMEM215, LRP1, RBKS, EEIG2, ARHGEF5, GTF2F2, AP2A1, REXO2, INAVA, SCAMP5, SLC2A6, MAP7D1, IRAK1, FOXRED1, SH3BP1, ARPC1B, TENT2, PLAT, XPNPEP2, TEAD4, DNAJC3, STK24, KAT2B, USP14, OSTM1, UBALD2, FNIP2, TNIP2, MBOAT7, GPR4, PNO1, LRRC8D, NAGK, BCL2A1, SULF1, DPM2, NID1, ITGAM, JPT1, HSPA8, C5AR2, SDC3, PHACTR1, OPTN, ARRDC2, SLC28A2, STAT2, HEBP2, PSTPIP1, MCL1, GNB1L, RNH1, SPECC1, SNX18, DSG3, TCN2, PRR13, OSGIN1, TAX1BP1, ARRB1, SIRPB2, SBNO2, CHAF1B, IER3, RNASE6, SPP1, ARID3A, FADS3, SH3GLB1, KLK10, PGK1, MMP19, TRIB1, EDEM1, GAB2, SIRAL1, MYH9, ARHGDIA, NID2, CCNYL1, TMEM131, GLP2R, NCF1, MLXIP, AVPI1, TF, RHEX, TPCN2, YKT6, TEN1, OTULIN, ABHD13, SCFD2, PI4K2A, TFR2, RAP2C, EMC3, CDC5L, SSH2, SLC20A1, DRAM2, STAB1, PFKFB3, TBC1D19, HDLBP, ADORA2B, ATP6V1C1, MST1R, BRD4, FMNL1, RAB1A, JUNB, SLC16A5, WAS, LASP1, ARL8A, NAGA, SIGLEC15, INSL6, FYB1, RAB10, MARCHF1, HEXA, TNIP1, MYO1F, CREG1, ANXA3, CALU, KIF5C, WNT4

Column: 41598_2021_97319_MOESM16_ESM.xlsx-turquoise_Rb_module-Unnamed_3
Caption: The summary of the integrated regulatory networks is presented in Table 3 (Supplementary File **S16**)  Supplementary File S16
Genes (1422): UBE2B, LATS2, ATP6V1A, SAMSN1, SIRPB1, CYBA, LYPD3, SLC17A9, PFKFB3, RIPK1, DPAGT1, SEMA6B, RIN2, JUNB, RCSD1, HYOU1, ACSL6, WDFY4, RBP1, FLVCR2, ITGA8, FUT4, SATB2, SAP30, LRP12, ALG2, WNT10A, FOS, ZNF217, PCGF2, MYH9, CRYL1, SEC22B, RNF19A, RPS19BP1, F2RL3, KIF26B, ANXA2, ZFAND2A, INPP5D, RGL1, MAP2K3, NCAM1, MAF, ADARB2, TSPAN4, DDA1, WFS1, AP3S1, TPP1, MGAT2, FNIP2, TBX15, TMCO1, OTOS, MMP14, SGPP1, GSDMD, MST1R, IGFBP1, CDKN1A, LPCAT1, LGMN, MFSD1, SPRED2, GNPDA1, CKAP4, CARD6, TNFRSF6B, MYO1E, SEC61A1, PLAUR, BICC1, PDE4A, RASAL2, RIOK3, BLZF1, TLN1, GAL, RASL11B, PDE12, SDCBP, TNFRSF1B, ARSG, ATOX1, HK2, TNFSF18, COLGALT1, CCM2, SLC35F5, NUP50, YAF2, OSBPL8, CD9, PGM1, ME1, IL27, ARHGEF5, NLRC4, MRC1, VTI1A, AP2A2, NAGLU, BCL6, CD302, PYCARD, TF, TMEM165, EMP1, RAB38, HSPA8, EPN1, FGD3, ENC1, SIRPB2, MPEG1, LOXL4, SMPDL3A, AGPAT3, OPTN, TGFBI, PLEKHM2, CDV3, DNM2, GNA12, RND3, P4HB, TOR1AIP2, AFAP1, RNF122, MFGE8, SLC40A1, DPP7, NAGK, CLDN4, BNIP3L, FURIN, NFAM1, FAM91A1, UBE2W, HEYL, MERTK, MAFF, ACBD3, BDKRB2, LRRC8A, SLC15A3, BIN3, NOP10, FCGRT, THRB, PXDC1, CRACD, ADAMTS14, NAGA, RPA1, NRP1, EIF5, OAT, EHD4, IRF9, AP2M1, RGS1, RNH1, MLXIPL, PDE4C, PTPRJ, BAZ1A, SLC14A1, AVPI1, TBC1D9, SIX3, WLS, REXO2, MMP3, SPTAN1, CD68, LPXN, TARS1, TMX4, IRF5, ACTR1A, ARPC5, STOM, VASN, CD40, AQP9, KYNU, CD46, FOXO1, SH3BP1, STON1, STX7, ZEB1, SLC39A13, IFNAR2, DENND4A, WBP2, SLA, DNAJC25, PCSK5, PLXNC1, TFAP2C, YIF1B, PRSS23, BCAP31, NTN1, CHST12, M6PR, KPNA3, ENY2, BRINP1, ELFN1, ISM1, SFT2D1, IKBIP, CASP3, PLA2R1, MFAP2, DAB2, WHAMM, TMSB10, DGAT1, TRIB1, CCDC91, GNAI1, GGCX, HMOX1, LRRFIP2, STAM2, HERPUD1, LAMP1, SLC26A6, SYK, NRROS, MSR1, KIAA0513, GNA14, ETHE1, COTL1, ARHGAP30, ASPA, FBXO28, CYSTM1, UBALD2, SAR1B, NHLRC3, SLC48A1, HSPA6, ABCD1, CRELD2, PLAA, DOK3, SIRPA, TMEM63A, WNT4, MEF2D, CIB1, CCL8, FOXRED1, PNO1, TOLLIP, HBEGF, ATP12A, MXRA8, RAP2C, GNAI2, RANBP10, MANF, PSMD2, SCAMP5, GPR146, IRAK1, PLIN2, YBX1, PTPN1, KCTD12, PITPNA, STEAP3, TFIP11, IGFBP4, RNF217, PDIA5, IER3IP1, SGSH, APLP2, SLC38A2, DNAJB9, ADAMTSL4, XYLB, CD209, SNCAIP, STX2, CEBPE, NMD3, TMEM65, TXNDC5, ADAM10, PGLYRP2, MAT2B, BAG4, GNB1L, CDK6, CSRNP1, ITGAM, ENG, TNFSF8, CCDC50, AP2A1, MANBA, ARHGAP17, LRRC8D, SLC35B1, MAN2B1, ASB9, MLKL, EIF4E3, PAF1, SELP, TIMD4, PREX1, DENND1A, RPS6KA2, DOK2, CAMK1G, NCF2, BCL10, RAB7A, DKK3, SHB, ZMYND15, DNAJB11, ECE1, CS, NECAP2, LEPROTL1, ALG3, TLR4, FAM20C, GPC1, SORT1, ARAP1, DOCK2, COL4A2, HSPG2, TPD52, PXN, GPR87, ARHGEF6, FIBIN, TLR2, QSOX2, SLC12A4, SBF2, ANKRD1, CNPPD1, ABCA5, B3GAT3, RAB15, AQR, BNIP3, PRKCQ, WIPI1, ETS2, SLC6A6, NOS2, PPP1R10, TRPM2, FNDC3A, PSTPIP1, COL15A1, PYROXD2, CISH, CMKLR1, BRD4, P4HA2, SLCO4C1, ADCY7, CHSY1, PEX19, SERPINC1, YIPF4, CLIP3, PARVB, ABO, LHFPL2, UCHL1, TGFB2, DLL1, ANTXR1, RPS6KA4, NCF1, B4GALT1, PSMD11, FAP, RNF181, GREM1, TXNL1, CTNS, F2R, SPECC1, RFK, PRKCD, PAQR5, HRH3, HSP90B1, SFN, ARSJ, PARN, STK24, ASAH1, TMTC4, RCL1, MCOLN1, CFLAR, RAB13, FCGR1A, CASP8, CHRD, FADS6, TLR7, POLD4, MTCH2, SLC23A2, CYP26B1, TEX12, NR1H3, PDE7A, EFEMP2, SPCS3, BLVRA, FOSL1, PLSCR4, ARPC2, ICAM1, ARRB2, C5AR1, SMURF1, LAYN, BAX, PARVG, LASP1, TRPV2, RGS16, PCOLCE, UNC5B, PPARD, TMEM215, CD84, PTGES, LXN, DEGS1, NEDD4, RUNX3, KLHL5, TEAD4, PLA2G4A, SLC20A1, BDNF, FBXL14, BIN1, NCSTN, C1QTNF5, TTR, UGCG, MBD2, TBL1X, ATP6V0B, LMBRD1, FBP2, DNASE2, FAT1, SMAD2, CCNJL, CPM, DPYSL4, KSR1, TRIM36, STAM, LOXL3, ATP6V0E1, CAMK1D, ARHGAP28, C1R, ARHGAP22, ME2, SLC39A7, NID1, SCYL1, ETF1, TANGO2, PSMD8, OAZ1, CLEC5A, TPCN2, UBAP1, TSPAN17, SECISBP2, VCAM1, FES, GDF15, CADM1, GBA1, HSPA12A, NSF, MMP13, TFR2, FBN1, ATP6V1C1, C1QTNF6, PI4KA, CTSF, CDC50A, LAMB1, PSEN2, ZDHHC18, PEG3, ECM1, DNAJC6, B3GNT7, LYPD1, CHIC2, TAF3, STX6, ITGAV, RPS6KA3, CNKSR3, WDFY3, FERMT3, UBFD1, SNX33, CCKAR, SLC1A3, RIPK2, FGFBP1, PSEN1, MTDH, SEC24D, ACADVL, HM13, DNAJC3, TNIP2, TSPAN14, CPEB4, SNX2, PTPN9, ANXA3, CYBRD1, MILR1, DPYSL2, EVI2B, MAPRE2, DSEL, DSE, CSGALNACT2, ADAM19, TNFRSF12A, ATP6V0D2, C1QC, XIRP1, KIF21B, GPR83, VWCE, ATP6V0A1, LCP2, PI4K2A, DUSP11, DCN, TGFB3, TBC1D15, ST6GALNAC4, SLC26A2, DOCK7, BCAR1, RASD1, HDLBP, TP53INP2, DUSP4, CBFB, PHC2, SYT11, ITGA1, CD300A, CD276, MYO5A, SEMA7A, FBLN1, KLHL6, CLPB, IKBKB, RAP2B, PEA15, WDR7, USP53, CLEC4A, IFI30, PIK3CA, RGS19, MCL1, COL8A2, LIMA1, P2RY6, NKAIN1, UBE2K, BMP7, USP9X, PAM, CHPT1, SOS1, TIMM17A, CCNYL1, FOXP1, PAK2, SIGLEC1, NPLOC4, BAK1, HEXB, FMNL3, AGPAT5, WDR26, CHPF2, ARRB1, CTSC, STAT3, PDGFRB, GRN, ITGB3, CDON, TNFSF11, ARSI, AIF1, TMED1, KRCC1, CPPED1, CTHRC1, RPN2, BTBD19, WNT6, CNTFR, GPRC5C, CYBB, SBNO2, BCL2L11, TBC1D2B, MAP4K4, TMEM108, GPATCH3, IFNGR1, RNF145, IMPA2, ANGPT1, ATP6V1B2, ETV4, BGN, SLC30A7, CACHD1, TAGLN2, MAN2A2, FOSL2, SCPEP1, HSD11B1, RAB3GAP2, EXOC5, BST1, SQSTM1, LCP1, RAB42, RASGRF1, SNAI1, ALOX5, FLII, PSMD12, OCSTAMP, LYPLA2, SEL1L, PIK3R5, STAR, ITGB1, SLIT3, RNASE6, ADAMTS7, PRKAR2B, LRP1, RTCA, IRF3, RAB21, GDE1, PTGS2, CTSS, GNPTAB, TMEM51, CAMK2D, KCNT1, SKAP2, MOSPD1, SGK3, TNIP1, PTGER4, PGM3, PTTG1IP, FCN1, TIPE2, SNX29, CHAF1B, ETV5, ATP6V1E1, CYRIB, FJX1, CTSB, LAPTM5, CTSZ, CDC5L, CCDC93, LITAF, SAT1, GPR155, PTPN6, PDGFB, BRMS1, ATP6V1H, PAPSS1, STAB1, RAB1A, WNT2, NAAA, PLEKHO2, MRAS, ATF4, PLEKHM1, GDA, CTIF, PIH1D1, UGP2, AGFG1, TNFSF15, RILP, SLC26A11, CFD, GSK3B, IRF8, CLPTM1, MTHFD2, INHBB, KLF9, ASGR2, MFSD12, KLC1, RALGDS, GABARAPL2, PPT1, IGFBPL1, THBS1, PPFIA1, RARRES1, IRAG2, C3, MDGA1, MDFIC, TPP2, SRP14, PLK2, SCARF2, RAB31, IGFBP3, GPD2, NXT1, LYPLA1, MMP7, NRN1, MCFD2, LOXL2, SCARA3, RNF130, THY1, ATP6V1D, NPC1, SNAP29, MPHOSPH8, SLC39A1, CXCL16, MAP2, ABR, C2, TRIM8, SLC38A7, ARL11, CTSK, CYRIA, NIPA2, ITGB2, CCR1, TNFRSF1A, ADAP1, TNK2, PHTF1, FIBP, FKBP1B, NPR3, DNASE1L3, CSNK1G2, TMCC1, PGK1, SDHB, LYN, RAB11A, SCIN, MANEA, ADORA2B, APOE, NUS1, FADD, LIMS1, AP1B1, DNASE1L1, TMEM259, SLC37A2, ARNT, HSPA5, SPSB1, DDX41, APH1A, PHKG2, PROS1, SDSL, NLRX1, TGFB1, SNX6, TTC7A, SLC4A11, RCN2, FRMD8, ARFGAP1, BANK1, PTK7, SNX18, ZNRF1, MAN2A1, BHLHE40, TMEM256, ACTR3, TFEC, TMBIM1, HPCAL1, MEGF9, NEURL1, MAN1C1, REG4, AOAH, SLC35D2, TMEM120A, ADAM17, ERP44, RNF41, SLC2A8, MAPKAPK2, IL1R1, PLAU, SLC3A2, SLC7A7, CLCN7, GRB10, SEC14L1, MKLN1, TFRC, CD37, OSGIN1, CYB561A3, RAD18, LRRC25, SLC2A9, MGLL, DAGLB, KLF10, MIA3, ULK1, STT3B, SDC4, SPRY4, RELL1, XKRX, ITGA10, SNX24, MICAL1, EVA1B, NRG1, RIPK3, GPX3, ZSWIM6, GMFG, TRIM25, SERINC5, SMPD1, AAGAB, DPM2, GAA, YIF1A, TYROBP, SPCS2, FN1, NINJ1, ABCA3, C1QTNF1, PODXL2, DENND3, BIRC3, LAMP2, RHOA, AKT1, SGK1, FBLN5, SNX8, NUPR1, RBKS, SCFD2, LAMC1, SULF1, PID1, CSF1R, AMDHD2, EDEM2, EDEM1, LRP10, IL10RA, NPC2, ECE2, CD200R1L, TMEM185B, EVI2A, SLC37A3, STK17A, DERL1, HHEX, VMP1, ABCF2, MFSD11, TICAM1, AK5, IFNGR2, CFP, CDK5R1, VAV1, MYO1F, C1S, PDIA6, MARCKS, DFFA, RNF170, ITPKC, ST3GAL3, CLN8, PDK4, ESRRA, PAPSS2, SOD2, ARL1, SH3PXD2B, CLTC, ATP6V1C2, ARF6, TMED9, GNG5, WDR70, MAN1A1, BIN2, GNAS, SMAP2, TNFRSF11A, RNASET2, ARG2, ATG3, RAB3IL1, PDGFRA, OSBPL3, SPAG9, ARID5B, REEP5, TMEM68, UGGT1, SHISA5, TCN2, BACH1, RIN3, RPS4Y1, BCL2A1, TSHZ2, SPI1, GRK5, PLGRKT, ACOX1, LY96, SERP1, FNDC3B, NEU1, RASGRP4, GAS7, SNN, BATF3, ARID5A, ZDHHC21, SLCO2B1, ADSS2, STC2, NID2, EGR1, SPPL2A, GALC, PIK3CD, PPP3CA, ARL8B, LAT2, PSAP, FABP5, PFKL, ACTR2, GPLD1, SLC36A1, SMAD7, BPNT2, SLC11A1, PLA2G15, ADAM9, SLC16A3, PPP1R18, MMP2, FCGR2B, BATF2, GGA2, UBE2J1, ALOX5AP, DRAM1, ENDOD1, QKI, CCR5, EAF1, EXT1, FAM114A1, MAPKAPK3, HPSE, TINAGL1, SIRT2, ITGA11, RAB20, VAT1, PAMR1, SIGLEC15, CD1E, PCSK7, USP14, FAM180A, FMNL1, CSK, CD164, CLN5, ATP6AP2, FBXW2, TMEM9B, EGFLAM, RAI14, KLRG1, NFKBIE, CALU, CPSF3, SYDE1, SH3BP2, IDS, ABCA1, F13A1, ARHGDIA, TNFRSF21, SEMA4A, S100A11, SERF1A, C3AR1, ANGPTL6, ZMIZ2, HPS3, FKBP2, AOX1, CDYL, ACP5, ARAF, GNS, REEP4, PDE8A, CARS1, TNFAIP2, MAP2K1, PMEL, SDC3, EDNRB, RNF128, LAMTOR2, SCARB1, RNFT1, SH3KBP1, PRELID1, ANKH, OSTM1, CLEC12A, STK10, SLC22A23, NLRP1, THEMIS2, USO1, ELMO1, MBOAT7, MSN, STAT2, PDIA3, HTR2B, VWC2, MAPK6, PDPN, MS4A3, ETV6, CD86, SEC24A, APOD, STX12, PXK, MAP3K7, ACTR1B, DNAJC1, TSPO, CXCL14, B4GALT5, MICALL2, CNNM2, RPN1, NKG7, STK40, HEXA, TBC1D19, IGF2BP3, KCMF1, ENO1, ADPGK, CARD9, TAX1BP1, XPNPEP2, FAM110A, SNX1, PLCB2, PRR13, MAST3, TMEM63B, CALR, GLUL, CR2, TMEM86A, GALNS, CTSA, ARSA, WAS, C1QB, MMP25, STK38, IFNAR1, GTPBP2, TPBG, SLC15A4, RENBP, CHP2, RPS6KA1, GLIPR1, CD47, SNX30, PIEZO2, RGCC, UAP1L1, TMEM167A, UGGT2, IGF2R, GNA15, TBXAS1, LDHA, LPCAT3, RAB5C, ARRDC3, CD163, PAOX, FTH1, SPP1, MMP1, ACTN4, HIVEP3, VGF, ARHGAP25, BRI3, SH2D1B, GCC1, ZMAT4, SMPDL3B, ATF6, TMEM156, POLR1D, PIGX, MBP, EPS15, GTF2F2, S100A13, TEN1, GPX4, NCKAP1L, XDH, C1QA, RFESD, IRS2, NEK6, OTUD3, ZDHHC7, P2RY12, FDXR, DTX4, SRXN1, MAFB, HCK, IL10RB, SHC1, HTRA1, ACTG1, CLEC10A, CLEC7A, PTAFR, KIFC3, PFN1, RALBP1, GPR4, DCBLD1, PICALM, FGR, SH3GLB1, TIMELESS, OSMR, DAPK3, FTL, KIF5C, DPYD, ADA, SLC29A3, HTR7, ERICH1, MYO9B, GMIP, B4GALT7, GBE1, BZW1, RGS20, RELB, CARD14, GPR65, PTBP3, SAR1A, OSBPL5, SDC1, FKBP15, CREG1, SLAMF8, TSC22D2, AP2S1, PDIA4, VSIG4, FBXO8, CEP89, PRR16, DUSP6, APBB1IP, PTDSS1, RUNX1, CREB3L2, SLC25A30, WDR81, MAPRE1, RABAC1, WWP1, TGFBR2, CXCR4, DOCK4, SLC43A2, HAUS7, HIF1A, SOAT1, MMP19, CORO1B, BMP2, POFUT2, ABHD5, AGMAT, PLD3, PLXDC2, ENTPD4, CPAMD8, ATP6AP1, SEC23IP, NAGPA, CTSH, CD36, DNAJC13, C4A, P2RX4, IL7, TSFM, MOSPD2, ARPC1B, FCER1G, BTK, LGALS3, OLFML1, RBM19, EHD3, OSBPL2, IL21R, IER3, SYS1, ANXA1, SARS1, RHOBTB2, RAB32, MOCS1, LPIN2, GLDC, MGAT4A, TSLIG3A, STX4, EPAS1, AVL9, LIMK1, RBMS2, C1RL, SLC25A3, NME1, ABHD13, KAT2B, AEBP1, LPCAT2, NCF4, NOX4, ITGA2, GLP2R, IL10, COL4A1, GNG7, CAPG, CYB5R1, CD14, CHFR, LTBP2, GDPD5, VSTM1, STRN, SLC28A2, PTGS1, SLC10A3, SLC38A4, SLC29A1, ITGAL, GLRX2, CNDP2, ARL8A, RNF13, DCP2, SRI, THBS2, OSGIN2, FAS, DOK1, ANGPTL2, MAP3K5, BCL3, SLCO2A1, DEPDC7, RCAN1, ZSWIM4, SMPD2, ASAP1, PHACTR1, ARID3A, EFHD2, FCGR3A, GPC4, GK, ARHGAP4, SPHK1, ZCCHC14, PTGES2, TREM2, ARPC4, SELPLG, SRGAP1, CPXM2, ITGB5, PPIC, RRAGC, FOLR2, ADIPOR1, SIDT2, XG, TGIF1, TMEM176B, GCNT4, CD83, CDYL2, LCN2, FAM167A, SSH2, ADAMTS3, TLR6, OPA1, AXL, CHST11, PLSCR2, INSIG2, SLC36A2, TMEM59, ERI1, ALOX12, GRB2, TKT, DERL2, GNA13, GUSB, SHMT2
